Paper: PMC4628846
Gene lists read by software from the paper's tables and supplementary files (Rummagene). Names were converted to human gene symbols, whatever the organism studied; row order is not kept.

Column: v1.xml-Table_1-Signaling_pathway
Genes (11): EZH2 KDM1A KDM2A KMT5A NCOA3 NRIP1 PRMT1 PRMT5 SETD6 SETD7 SMYD2
